Source: Rummagene, which extracts columns of genes from supplementary tables. Genes are given as human symbols even where the study used another organism, and not in the table's order.

Genes (23): ADH1B, ALB, ARG1, CAT, CP, CPB2, CRHBP, CYP2C9, CYP2E1, FABP1, FGB, GHR, HPD, HSD17B6, IGFBP3, MT1B, NNMT, PCK1, PHYH, SCP2, SGK1, TF, TTR
Column: 1471-2105-8-66.nxml--Symbol
Caption: Figure 2A shows the intersection between each gene set. The biggest intersection, which contained **1**  Top 23 genes that appear most frequently in 6 mRNA-related gene sets in EHCOSCP2ADH1BALBARG1CATCPCPB2CRHBPCYP2C9CYP2E1FGBGHRHPDHSD17B6MT1BPCK1PHYHTFTTRFABP1IGFBP3NNMTSGK

Paper: PMC1828168
